Paper: PMC10526252
Gene lists read by software from the paper's tables and supplementary files (Rummagene). Names were converted to human gene symbols, whatever the organism studied; row order is not kept.

Column: biomedicines-11-02535.nxml--Gene
Caption: p21, p16, BCL2. The primer sequences were synthesized by Life Technologies and reported in **Table 1**  Primer sequencesPPARγREVCDKN2A, p16CDKN1A, p21NANOGOCT4SOX2BCL2SOX9RUNX2β-Actin
Genes (7): SOX2, SOX9, NANOG, RUNX2, PPARA, BCL2, POU5F1
